Gene lists read by software from the paper's tables and supplementary files (Rummagene). Names were converted to human gene symbols, whatever the organism studied; row order is not kept.

Genes (19): MET, BRAF, ERBB2, KIT, ESR1, BRCA1, BRCA2, ALK, FGFR3, EGFR, IDH1, NTRK3, FGFR2, POLE, AR, PIK3CA, KRAS, PALB2, RET
Column: fonc-14-1374087.nxml-Table_2-Protein_or_gene

Genes (17): POLE, PIK3CA, FGFR3, AR, KIT, ALK, IDH1, PALB2, CD274, BRAF, RET, EGFR, MET, NTRK3, KRAS, ESR1, FGFR2
Column: fonc-14-1374087.nxml-Table_2-Biomarker

Paper: PMC11116666
